Paper: PMC11319824
Source: Rummagene, which extracts columns of genes from supplementary tables. Genes are given as human symbols even where the study used another organism, and not in the table's order.

Column: 41467_2024_51232_MOESM4_ESM.xlsx-Fig_1-Unnamed_5
Genes (100): ABCE1, ACAT1, ACTN4, ADAR, AHNAK, AHNAK2, ANXA6, API5, ARHGDIB, ARHGEF1, ARPC2, ATL3, ATP1B1, BNIP3, CAND1, CD44, CD9, CHMP1B, CKAP4, CLTC, COX7C, CTR9, DDX21, DDX5, DKC1, DLG5, DNTTIP2, EGFR, EIF3A, EIF4B, ENO1, ERO1A, F3, H1-4, H3C15, HK1, HMGB1, HMGB3, HNRNPDL, HSP90B1, IGF2R, IKBIP, IPO7, LDHA, LMNA, MCM2, NDUFS5, NSA2, NUCLEOLIN, P4HA1, PGAM1, PGK1, PLEC, POLR2H, PRKDC, PTER, RAB1B, RANBP1, RBM25, RPL13, RPL14, RPL15, RPL18, RPL26, RPL27, RPL34, RPL35, RPL5, RPL6, RPL7A, RPS23, RPS27A, RPS4X, S100A10, SHMT2, SLC25A5, SLC2A1, SNRPA1, SPTAN1, SSB, SSR3, SSRP1, STIP1, SURF6, TGFBI, TMED10, TOMM5, TOP2A, TPD52, TPI1, TPR, TRIM25, TXNRD1, UBR4, VKORC1L1, WDR1, XPO1, YWHAE, YWHAG, YWHAQ
